Paper: PMC6668018
Gene lists read by software from the paper's tables and supplementary files (Rummagene). Names were converted to human gene symbols, whatever the organism studied; row order is not kept.

Column: v1.xml-Table_1-SYMBOL
Genes (31): DUSP1, ELF3, BTG2, SDC4, TNFRSF12A, GADD45B, GAPDH, KLHL28, ACTA2, HMOX1, SIPA1L2, TSC22D3, ERRFI1, ACTB, DUSP5, TP53, ACTG1, GABARAPL1, ATF3, TRIB1, BCL6, GADD45A, CYFIP1, IER5, KLK4, AR, TXNIP, KLK2, AEN, EFNA1, SLC38A2
